Paper: PMC8688759
Gene lists read by software from the paper's tables and supplementary files (Rummagene). Names were converted to human gene symbols, whatever the organism studied; row order is not kept.

Column: fmed-08-767584.nxml--Unnamed_0
Caption: as the internal controls for miRNA and mRNA, respectively. Primer sequences are shown in **Table 1**  Primer sequences of miRNA and mRNA used in the present workMiR-182-5p RT primerMiR-182-5psnRNA U6 RT primersnRNA U6FOXO1SIRT1ATGLSREBP-1cFASNCYP2E1GAPDH
Genes (6): CYP2E1, GAPDH, SIRT1, FOXO1, FASN, PNPLA2
